Source: Rummagene, which extracts columns of genes from supplementary tables. Genes are given as human symbols even where the study used another organism, and not in the table's order.

Genes (23): AACS, ACAA1, ACADS, ACADSB, ACOX1, ACSS3, BDH1, BDH2, CPT1A, CPT2, ECHDC1, ECHS1, EHHADH, ELOVL5, HACD4, HADH, HIBCH, HMGCL, HMGCS2, MCEE, PECR, SCD5, SUCLG2
Column: OMCL2021-6610529.nxml--Description
Caption: pathways, including fatty acid degradation, fatty acid metabolism, butanoate metabolism, and propanoate metabolism [24] (**Table 1**)  KEGG pathway analysis of 5115 mtEPs revealed four statistically significant lipid metabolism pathway alterations in ovarian cancerLong-chain fatty acid-CoA ligase 6 OS=Homo sapiens GN=ACSL6 PE=1 SV=1—[E7ERD7_HUMAN]CPT1ACPT2ACOX1ACADSACADSBEHHADHECHS1Very-long-chain (3R)-3-hydroxyacyl-CoA dehydratase 3 OS=Homo sapiens GN=HACD3 PE=1 SV=2—[HACD3_HUMAN]HACD4ELOVL5ACAA1ACDSBE7ERD7ECHMHCDHMCATLPECRSCD5Short-chain acyl-CoA dehydrogenase OS=Homo sapiens GN=ACADS PE=2 SV=1—[D4QEZ8_HUMAN]HADHBDH1BDH2AACSHMGCS2HMGCLAcetyl-coenzyme A synthetase OS=Homo sapiens GN=ACSS1 PE=2 SV=1—[Q7Z5G3_HUMAN]ACSS3HIBCHECHDC1SUCLG2MCEE

Paper: PMC8452972
